Paper: PMC7990391
Source: Rummagene, which extracts columns of genes from supplementary tables. Genes are given as human symbols even where the study used another organism, and not in the table's order.

Column: epigenomes-04-00028.nxml--Symbol
Caption: 3 are found also in nonvegetarians, which indicate on nonrandom differences in methylation patterns (**Table 6**)  CpG sites identified as differentially methylated in transcription factor genes in pescatariansBARHL1ISL1NKX3-2NKX6-1EVX1HOXA2HOXC9RAX
Genes (9): APBB2, CAT, KIF15, MRPL19, PRR7, PSMD5, PURG, RADIL, SLC38A6

Column: epigenomes-04-00028.nxml--ID
Genes (8): BARHL1, EVX1, HOXA2, HOXC9, ISL1, NKX3-2, NKX6-1, RAX
